Paper: PMC11421379
Gene lists read by software from the paper's tables and supplementary files (Rummagene). Names were converted to human gene symbols, whatever the organism studied; row order is not kept.

Column: KVIR_A_2404953_SM9979.xlsx-DC_vs_Control-gene_id
Genes (668): A1CF, ABCC9, ABHD1, ACKR1, ACSL4, ACSM1, ACSM2B, ACTA2, ACTN1, ACVRL1, ADCY1, ADCYAP1, ADGRA2, ADGRA3, ADGRG1, ADGRV1, ADH1B, ADH4, ADH6, ADPRM, ADRA2C, ADSS1, AEBP1, AFAP1, AGRN, AIF1L, AJAP1, AJM1, AKR1D1, ALDH1L1, ALDOA, ANGPT1, ANK3, ANKRD1, ANKRD22, ANO1, ANTXR1, ANXA2, AP1S3, APLN, APOBEC3B, AQP1, AQP9, ARFGEF3, ARG2, ARHGAP10, ARHGAP18, ARL4C, ARSD, ARSJ, ASB13, ASCL5, ASPHD1, ASPN, ATF7IP2, ATL1, ATOH8, ATOSA, ATP11C, ATP1B3, ATP2B4, ATP8B2, AURKA, AVPR2, AWAT2, B3GALNT1, B3GNT5, BAALC, BACE2, BAIAP2L2, BATF, BCL6B, BDH1, BDKRB2, BEX2, BICC1, BRCA1, BTG2, C11orf96, C1QTNF7, C1orf198, C3orf52, C3orf80, C6orf141, C7, CACNA1H, CALHM2, CALML3, CAMK2N2, CAPG, CAPN2, CAVIN1, CBARP, CBX2, CCDC3, CCDC57, CCDC9B, CCL2, CCL20, CCN4, CCN5, CD248, CD300E, CD300LG, CD34, CD93, CDC42BPG, CDC42EP1, CDH13, CDH16, CDH6, CDKN2A, CDKN2B, CECR2, CEP112, CEP55, CES4A, CFAP20, CFAP68, CFAP74, CFTR, CH25H, CHRNA4, CIITA, CKMT2, CLDN14, CLDN4, CLDN7, CLEC4C, CLIC6, CLIP4, CLSTN2, CMA1, CNDP1, CNKSR3, CNST, CNTNAP2, COBLL1, COL10A1, COL15A1, COL22A1, COL4A1, COL4A2, COL4A3, COL8A2, COXFA4L3, CP, CPA3, CPXM2, CREB3L1, CRIM1, CRISPLD2, CROCC2, CRYBG3, CTHRC1, CTNNA3, CTSG, CXCL1, CXCL3, CXCL5, CXCL6, CXCL8, CYP2C19, CYP3A4, CYP3A7, CYP4F2, CYSLTR2, CYTH3, CYTL1, DACT3, DAGLA, DBN1, DCDC2, DEFB132, DGAT2, DHRS4L2, DIAPH3, DIPK2A, DIPK2B, DIRAS2, DKK3, DLK1, DLL4, DNAH2, DNMT3L, DPF1, DPP4, DSEL, DTNA, DUSP10, DUSP4, ECEL1, ECHDC2, EDN1, EFEMP1, EGLN3, EHD2, EHF, ELF4, ELK3, ELOVL6, ELOVL7, EMB, EMCN, ENG, ENHO, ENPP3, EPDR1, EPO, EREG, ERRFI1, ESPNL, EVC, EXTL1, EYS, EZR, F13B, F3, FABP4, FABP5, FADS6, FAM110D, FAM13A, FAM151A, FAM163B, FAM3C, FAM43A, FAP, FAT1, FAXDC2, FBLIM1, FCN1, FGD6, FGF1, FGF14, FGF23, FJX1, FLNA, FLNC, FLRT2, FMO3, FMOD, FN3KRP, FNDC1, FNIP2, FOS, FOXF1, FOXQ1, FSCN2, FSTL3, FTCD, FUT4, GADD45G, GALNT17, GAS1, GASK1A, GATA2, GATM, GBP2, GBP7, GCK, GDF15, GFRA1, GHR, GK, GLS, GLUD1, GLUL, GLYAT, GNG5B, GOLM1, GPAM, GPC3, GPC4, GPR132, GPR153, GPR4, GPRC5B, GPRIN3, GPX3, GREB1, GREM2, GULP1, HACD4, HAS1, HCN3, HCN4, HDGFL3, HEPH, HES4, HEY2, HEYL, HIC1, HKDC1, HLX, HORMAD2, HSD17B14, HSPA1A, HSPA2, HSPB6, HSPB8, ID4, IER3, IFI16, IGFALS, IGFBP7, IGSF3, IL13RA2, IL17RC, IL17RE, IL2RB, IQCN, IQGAP3, IQUB, IRAG1, ISG20, ITGA2, ITGAM, ITGB5, ITGBL1, ITIH5, IYD, JAG1, JCAD, KCNN2, KCTD10, KCTD7, KIF26A, KIRREL1, KIT, KL, KLHL29, KRT17, KRT19, KRT23, KRT7, LAMA2, LAMC2, LAYN, LBH, LFNG, LGALS3, LGI1, LIF, LIPC, LMCD1, LMTK3, LONRF2, LOX, LOXL2, LOXL4, LRAT, LRATD1, LRMDA, LRRC32, LRRTM4, LTBP2, LUM, LZTS1, MACC1, MALL, MAMDC4, MAP1A, MAP9, MCAM, MCF2L, MCTP2, MCUB, MEF2C, MFAP4, MFNG, MME, MMP24, MMP7, MN1, MOXD1, MRAS, MROH2A, MSRB3, MT1A, MT1E, MT1F, MT1G, MT1H, MT1M, MT1X, MT3, MTARC1, MTARC2, MTCL1, MUC13, MYCL, MYH4, MYL9, MYO7B, N4BP2L1, N4BP3, NALCN, NAP1L2, NCAM2, NCEH1, NES, NET1, NETO2, NEU4, NFASC, NFIA, NHSL3, NIBAN1, NKD2, NKX2-8, NOTCH3, NPPC, NPTX2, NPTXR, NR0B2, NR4A3, NRARP, NRSN2, NRXN3, NT5DC3, NTS, NUAK2, OLFM1, OLFM2, ONECUT1, ORAI2, OSBPL11, OXT, OXTR, PABPC4L, PACS1, PALLD, PAQR4, PCDHB10, PCK1, PCLO, PCSK1N, PDE4B, PDE4D, PDGFD, PDK4, PEBP4, PEG10, PFKP, PGAP3, PHLDA2, PIP4P2, PKLR, PKM, PLAT, PLAU, PLOD2, PLP2, PLVAP, PMEPA1, PNCK, PODN, PODXL, POF1B, POU4F1, PPFIA4, PPM1F, PPP1R16B, PPP1R1A, PRAMEF10, PRAMEF4, PRELP, PRICKLE1, PRMT2IP, PRRG4, PRXL2A, PTGFRN, PTGIR, PTGIS, PTH1R, PTK7, PTPRE, PVALB, RAB11FIP5, RAB3B, RAI2, RAP2B, RASGEF1B, RCAN2, RCL1, REPS1, RETREG1, RGS4, RGS9, RHOB, RHOBTB3, RHOV, RMND5A, RNASE1, RNF103, RNF125, RNF182, ROR2, RSPO4, RTL8B, RTTN, S100P, SACS, SCD5, SCNN1D, SCRN1, SCTR, SDCBP2, SELENBP1, SEMA3A, SEMA3D, SEMA3E, SEMA3G, SEMA6B, SEMA7A, SERF1B, SERPINA12, SERPINA9, SESN1, SESN2, SEZ6L2, SFRP2, SGIP1, SH3RF3, SHISA9, SIGIRR, SLC12A2, SLC13A3, SLC16A10, SLC16A3, SLC19A2, SLC22A1, SLC22A15, SLC2A1, SLC2A2, SLC2A3, SLC30A3, SLC34A2, SLC38A1, SLC41A2, SLC51A, SLC51B, SLC52A3, SLC6A11, SLC6A8, SLC7A1, SLCO1B3, SLCO2A1, SLCO3A1, SLFN11, SLFN13, SLFN5, SMIM10, SMOC2, SMOX, SNAI1, SOAT2, SOD3, SORT1, SOX18, SOX4, SOX9, SPARCL1, SPECC1, SPOCK2, SRPX2, ST3GAL6, ST6GALNAC4, STC1, STC2, STMN2, STMN3, STRADB, SULF1, SULT1C2, SULT2B1, SUSD2, SYBU, SYPL2, SYTL2, TACSTD2, TAFA5, TAGLN, TBC1D30, TC2N, TCEAL9, TEDC1, TES, TEX9, TFRC, TGFB2, THBS2, THRB, THSD7A, TKFC, TLCD5, TLE1, TM4SF1, TMCC1, TMEM130, TMEM131L, TMEM132A, TMEM156, TMEM200A, TMEM200B, TMEM200C, TMEM45A, TMEM52, TNFAIP2, TNFAIP8, TNFRSF11B, TNFRSF21, TNXB, TOR1AIP2, TP53INP1, TPBG, TPM1, TPM4, TPSAB1, TRHDE, TRIM15, TRIM29, TRIM31, TRNP1, TRPM8, TSPAN33, TTR, TTYH2, TUBA3D, TUSC3, TUT7, UBD, UBE2Q2, UGT2B17, UGT2B4, UGT2B7, ULBP3, UNC5B, UPB1, USH2A, VCAN, VGLL3, VIPR1, VLDLR, VTCN1, VWF, WNK2, WNK4, WNT10A, WNT11, WT1, WTIP, XRCC5, ZBTB33, ZC3HAV1L, ZDHHC14, ZFAND5, ZG16B, ZNF331, ZNF358, ZNF385B, ZNF454, ZNF521, ZNF541, ZNF827, ZNF880, ZRANB1

Column: KVIR_A_2404953_SM9979.xlsx-DC_vs_Control-gene_name
Genes (675): A1CF, ABCC9, ABHD1, ACKR1, ACSL4, ACSM1, ACSM2B, ACTA2, ACTN1, ACVRL1, ADCY1, ADCYAP1, ADGRA2, ADGRA3, ADGRG1, ADGRV1, ADH1B, ADH4, ADH6, ADPRM, ADRA2C, ADSS1, AEBP1, AFAP1, AGRN, AIF1L, AJAP1, AJM1, AKR1D1, ALDH1L1, ALDOA, ANGPT1, ANK3, ANKRD1, ANKRD22, ANO1, ANTXR1, ANXA2, ANXA8, ANXA8L1, AP1S3, APLN, APOBEC3B, AQP1, AQP9, ARFGEF3, ARG2, ARHGAP10, ARHGAP18, ARHGAP23, ARL4C, ARSD, ARSJ, ASB13, ASCL5, ASPHD1, ASPN, ATF7IP2, ATL1, ATOH8, ATOSA, ATP11C, ATP1B3, ATP2B4, ATP8B2, AURKA, AVPR2, AWAT2, B3GALNT1, B3GNT5, BAALC, BACE2, BAIAP2L2, BATF, BCL6B, BDH1, BDKRB2, BEX2, BICC1, BRCA1, BTG2, C11orf96, C1QTNF7, C1orf198, C3orf52, C3orf80, C6orf141, C7, CACNA1H, CALHM2, CALML3, CAMK2N2, CAPG, CAPN2, CAVIN1, CBARP, CBX2, CCDC3, CCDC57, CCDC9B, CCL2, CCL20, CCN4, CCN5, CD248, CD300E, CD300LG, CD34, CD93, CDC42BPG, CDC42EP1, CDH13, CDH16, CDH6, CDKN2A, CDKN2B, CECR2, CEP112, CEP55, CES4A, CFAP20, CFAP68, CFAP74, CFTR, CH25H, CHRNA4, CIITA, CKMT2, CLDN14, CLDN4, CLDN7, CLEC4C, CLIC6, CLIP4, CLSTN2, CMA1, CNDP1, CNKSR3, CNST, CNTNAP2, COBLL1, COL10A1, COL15A1, COL22A1, COL4A1, COL4A2, COL4A3, COL8A2, COXFA4L3, CP, CPA3, CPXM2, CREB3L1, CRIM1, CRISPLD2, CRYBG3, CTHRC1, CTNNA3, CTSG, CXCL1, CXCL3, CXCL5, CXCL6, CXCL8, CYP2C19, CYP3A4, CYP3A7, CYP4F2, CYSLTR2, CYTH3, CYTL1, DACT3, DAGLA, DBN1, DCDC2, DEFB132, DGAT2, DHRS4L2, DIAPH3, DIPK2A, DIPK2B, DIRAS2, DKK3, DLK1, DLL4, DNAH2, DNMT3L, DPF1, DPP4, DSEL, DTNA, DUSP10, DUSP4, ECEL1, ECHDC2, EDN1, EFEMP1, EGLN3, EHD2, EHF, ELF4, ELK3, ELOVL6, ELOVL7, EMB, EMCN, ENG, ENHO, ENPP3, EPDR1, EPO, EREG, ERRFI1, ESPNL, EVC, EXTL1, EYS, EZR, F13B, F3, FABP4, FABP5, FADS6, FAM110D, FAM13A, FAM151A, FAM163B, FAM3C, FAM43A, FAP, FAT1, FAXDC2, FBLIM1, FCN1, FGD6, FGF1, FGF14, FGF23, FJX1, FLNA, FLNC, FLRT2, FMO3, FMOD, FN3KRP, FNDC1, FNIP2, FOS, FOXF1, FOXQ1, FSCN2, FSTL3, FTCD, FUT4, GADD45G, GALNT17, GAS1, GASK1A, GATA2, GATM, GBP2, GBP7, GCK, GDF10, GDF15, GFRA1, GHR, GK, GLS, GLUD1, GLUL, GLYAT, GNG5B, GOLM1, GPAM, GPC3, GPC4, GPR132, GPR153, GPR4, GPRC5B, GPRIN3, GPX3, GREB1, GREM2, GULP1, HACD4, HAS1, HCN3, HCN4, HDGFL3, HEPH, HES4, HEY2, HEYL, HIC1, HKDC1, HLX, HORMAD2, HSD17B14, HSPA1A, HSPA2, HSPB6, HSPB8, ID4, IER3, IFI16, IGFALS, IGFBP7, IGSF3, IL13RA2, IL17RC, IL17RE, IL2RB, IQCN, IQGAP3, IQUB, IRAG1, ISG20, ITGA2, ITGAM, ITGB5, ITGBL1, ITIH5, IYD, JAG1, JCAD, KCNN2, KCTD10, KCTD7, KIF26A, KIRREL1, KIT, KL, KLHL29, KRT17, KRT19, KRT23, KRT7, LAMA2, LAMC2, LAYN, LBH, LENG9, LFNG, LGALS3, LGI1, LIF, LIPC, LMCD1, LMTK3, LONRF2, LOX, LOXL2, LOXL4, LRAT, LRATD1, LRMDA, LRRC32, LRRTM4, LTBP2, LUM, LZTS1, MACC1, MALL, MAMDC4, MAP1A, MAP9, MARCKS, MCAM, MCF2L, MCTP2, MCUB, MEF2C, MFAP4, MFNG, MME, MMP24, MMP7, MN1, MOXD1, MRAS, MROH2A, MSRB3, MT1A, MT1E, MT1F, MT1G, MT1H, MT1M, MT1X, MT3, MTCL1, MUC13, MYCL, MYH4, MYL9, MYO7B, N4BP2L1, N4BP3, NALCN, NAP1L2, NCAM2, NCEH1, NES, NET1, NETO2, NEU4, NFASC, NFIA, NHSL3, NIBAN1, NKD2, NKX2-8, NOTCH3, NPPC, NPTX2, NPTXR, NR0B2, NR4A3, NRARP, NRSN2, NRXN3, NT5DC3, NTS, NUAK2, OLFM1, OLFM2, ONECUT1, ORAI2, OSBPL11, OXT, OXTR, PABPC4L, PACS1, PALLD, PAQR4, PCDH20, PCDHB10, PCK1, PCLO, PCSK1N, PDE4B, PDE4D, PDGFD, PDK4, PEBP4, PEG10, PFKP, PGAP3, PHLDA2, PIP4P2, PKLR, PKM, PLAT, PLAU, PLOD2, PLP2, PLVAP, PMEPA1, PNCK, PODN, PODXL, POF1B, POU4F1, PPFIA4, PPM1F, PPP1R16B, PPP1R1A, PRAG1, PRAMEF10, PRAMEF4, PRELP, PRICKLE1, PRMT2IP, PRR33, PRRG4, PRXL2A, PTGFRN, PTGIR, PTGIS, PTH1R, PTK7, PTPRE, PVALB, RAB11FIP5, RAB3B, RAI2, RAP2B, RASGEF1B, RCAN2, RCL1, REPS1, RETREG1, RGS4, RGS9, RHOB, RHOBTB3, RHOV, RMND5A, RNASE1, RNF103, RNF125, RNF182, ROR2, RPS17, RSPO4, RTL8B, RTTN, S100P, SACS, SCD5, SCNN1D, SCRN1, SCTR, SDCBP2, SELENBP1, SEMA3A, SEMA3D, SEMA3E, SEMA3G, SEMA6B, SEMA7A, SERF1B, SERPINA12, SERPINA9, SESN1, SESN2, SEZ6L2, SFRP2, SGIP1, SH3RF3, SHISA9, SIGIRR, SLC12A2, SLC13A3, SLC16A10, SLC16A3, SLC19A2, SLC22A1, SLC22A15, SLC2A1, SLC2A2, SLC2A3, SLC30A3, SLC34A2, SLC38A1, SLC41A2, SLC51A, SLC51B, SLC52A3, SLC6A11, SLC6A8, SLC7A1, SLCO1B3, SLCO2A1, SLCO3A1, SLFN11, SLFN13, SLFN5, SMIM10, SMOC2, SMOX, SNAI1, SOAT2, SOD3, SORT1, SOX18, SOX4, SOX9, SPARCL1, SPECC1, SPOCK2, SRPX2, ST3GAL6, ST6GALNAC4, STC1, STC2, STMN2, STMN3, STRADB, SULF1, SULT1C2, SULT2B1, SUSD2, SYBU, SYPL2, SYTL2, TACSTD2, TAFA5, TAGLN, TBC1D30, TC2N, TCEAL9, TEDC1, TES, TEX9, TFRC, TGFB2, THBS2, THRB, THSD7A, TKFC, TLCD5, TLE1, TM4SF1, TMCC1, TMEM130, TMEM131L, TMEM132A, TMEM156, TMEM200A, TMEM200B, TMEM200C, TMEM45A, TMEM52, TNFAIP2, TNFAIP8, TNFRSF11B, TNFRSF21, TNXB, TOR1AIP2, TP53INP1, TPBG, TPM1, TPM4, TPSAB1, TRHDE, TRIM15, TRIM29, TRIM31, TRNP1, TRPM8, TSPAN33, TTR, TTYH2, TUBA3D, TUSC3, TUT7, UBD, UBE2Q2, UGT2B17, UGT2B4, UGT2B7, ULBP3, UNC5B, UPB1, USH2A, VCAN, VGLL3, VIPR1, VLDLR, VTCN1, VWF, WNK2, WNK4, WNT10A, WNT11, WT1, WTIP, XRCC5, ZBTB33, ZC3HAV1L, ZDHHC14, ZFAND5, ZG16B, ZNF331, ZNF358, ZNF385B, ZNF454, ZNF521, ZNF541, ZNF827, ZNF880, ZRANB1
